Gene lists read by software from the paper's tables and supplementary files (Rummagene). Names were converted to human gene symbols, whatever the organism studied; row order is not kept.

Genes (2200): HIVEP2, TRIM31, SLCO2A1, CDK15, SH2B3, MAT2B, NDUFC1, UBE2G2, GIMAP1, COL6A2, CD68, SERPING1, APOBEC3C, HOXA9, CENPQ, MXRA8, TIMP3, COQ6, CDKN1A, ROCK2, LRCH1, FJX1, CDC25B, FAM114A1, DNAJB1, NFATC3, ITPRIP, BCAP29, RIPK2, CYRIB, SHC1, DPEP1, TMCO1, GBP2, MDK, YPEL2, TEX264, PIAS3, ITM2B, NR2C2AP, KLF4, TNFRSF12A, GAB3, MKNK1, SLC44A4, INTU, DDA1, PDXDC1, HLA-B, ADAMTS1, CSF2RB, CWC15, MBOAT2, FLNA, MGST2, TFG, LIPC, ATP1B1, EIF5, TRPT1, FOSL2, ERG, LAPTM4A, FLAD1, ANAPC16, ABCD4, ZNRD2, FZD1, FOXF1, ZC3H15, GRPEL2, CDX1, DNAJC10, TRAPPC1, THY1, GIMAP4, SH3YL1, MPZL2, SS18, PCDHGC3, BFAR, CDH17, ST6GALNAC3, FABP1, PRKAA1, CDK14, TUBB, DDIT3, COL4A1, PPP4R1, RASIP1, RAB13, RRAGC, LGALS9C, CLDN14, IRF9, FEZ1, UBE2L6, TSPAN1, HCFC1, SERPINE1, MAPKAP1, MFNG, YTHDF3, RBM17, VEZF1, PEG3, PDX1, GEM, HLA-C, ZBTB20, FAM3D, TFF3, THSD1, SRP14, VAV2, ANKS6, PPP1R10, ABCE1, EDEM2, GSN, FAT4, CAV1, CDKN2AIP, PTTG1IP, UBE2V1, NOC4L, OSMR, PHACTR2, UBE2T, ZC3H12A, LUZP1, ARFIP2, ESRP1, UBE4B, CXCL1, BDP1, SYT10, EMP3, DYRK4, RABEPK, PRSS3, HOXD3, SGK1, COL9A1, NOB1, CCDC88C, ANTXR2, IL10RB, EPN1, MUC5B, RIPOR1, FUS, KLHL36, LAMB3, ATRX, TMEM97, LTA4H, IL18BP, MGAT4A, FXYD5, PDCD4, EHF, MAST4, CHN1, SOX13, ZNF638, MAPK10, RAI14, USP24, RAPGEF4, CR2, CASP8, TMX2, ITPRID2, PSMD6, HLA-F, CLDN4, ARF4, BUD23, FHL3, KCNJ5, SP2, FSTL1, PGM2, GRN, MUC12, CSNK1G2, TSR2, TIE1, VDR, CA1, STAMBPL1, FAM107A, COCH, TSPAN13, ARF5, FHIP1A, NT5C2, ACTR2, ANXA13, EIF2B3, ABI3, TNFRSF1A, HADHB, COL15A1, CAST, LAMB1, ICAM2, STAMBP, MUC20, ARIH1, HECW2, PSMB10, NRIP1, RELA, DSP, UNC5B, PRKAR2A, RASGRP1, IFITM1, PRR13, OSTF1, ATP10D, GINS2, MSL3, ANKRD28, LIN28A, CD81, JOSD1, SQSTM1, GPHRA, TFB1M, LY86, SHROOM4, DAXX, NRN1, GEMIN7, MAP6, NLRC4, MORC3, TAF13, SP1, SATB2, A2M, PLCXD2, CYBB, RAB2A, GRAP, IFI6, WNT5A, DSG2, TAF15, SSR1, ADAMTS4, MCM3, CCNL2, FXR2, TAF6L, CAVIN1, PELI1, GALNT2, PGM3, DHRS9, LGALS9, TSPAN31, ZCCHC24, HECA, TPM1, CCDC68, DOK5, CCDC6, ABLIM1, CAMP, GRB10, ZEB1, ITGA5, TDRD7, LGALS2, APLNR, IFI16, PNP, PRR15, ZBED1, PLSCR2, SH3BGRL2, ANO9, CHRD, ARL15, WNK4, ELF1, CYTL1, ARHGAP11A, ZNF274, PEDS1-UBE2V1, KBTBD6, RAI1, GPA33, TMEM181, G6PC3, PEX16, ZFP36L1, KCTD5, FMNL3, MTA2, CHST2, WEE1, IFNAR2, PRRG4, SPINK1, PLVAP, SERINC2, PSMB3, IL6ST, FEN1, PCNA, VRK3, RPL28, NGF, KCNH2, LRATD1, FLI1, TMEM138, TRAP1, CCBE1, LIMS2, NEDD4L, LHX6, SF3A3, RAB38, CST3, TCFL5, MEF2C, KCNK1, LRP10, VAMP5, NR4A3, HLA-DRA, RARB, LYPD1, SCLY, JAG1, CACNA1A, TMEM50A, PIK3R3, ZNF574, ITGAV, GOLGA1, ITSN1, PDCD6IP, SLC15A3, RAP1A, SMAGP, DENND3, PEX11B, APCDD1, CHST1, PLCB1, ANXA6, STC1, ITGA7, ARFRP1, GPNMB, VBP1, MAP1B, ELF5, SELENBP1, CPSF3, TSHZ1, GAK, ZC3H7B, FCGBP, F2RL3, CTNND1, CCL2, EGFR, POC1B, THBS1, BDKRB2, LY96, ORC1, G0S2, ARF6, CHPF2, AKT2, PCM1, KLF10, CLDN5, ATP6V0D1, PSMB9, GIMAP6, DTWD2, PCBD1, FZD4, LGALS3, IFI44, NEUROD2, HOXA10, PDE4B, CUL3, ADAMTS5, SYTL2, HNF4G, LRRC26, ZNG1B, POLE3, SPARC, LRRC32, FRG1, S1PR1, PER2, TJP2, RAB1A, USP15, NEDD4, MED27, GATAD2B, ZNHIT6, ODF2L, HOXB3, NELFE, TMEM176A, COMT, SYVN1, MED15, RHOJ, SLC39A5, PLEKHA4, HDAC7, TMSB10, OLR1, ARNT, FOXL1, TEK, GFRA1, CALD1, FARSA, LPAR5, PLEKHF2, CD151, H3-3B, KRT19, NECAP2, ZDHHC18, ALOX12, NINJ2, RPF1, FBXO8, SCARF1, FGGY, LTBP4, MUC4, NLGN1, FGFR3, GPR146, CCDC69, CRBN, LCA5, GPRC5A, CXADR, HAMP, JAM2, UBQLN1, CDK2AP2, AGR3, GGT5, RLIM, CPNE1, PEAR1, CXCL3, CHD3, CEP68, ANG, FAM171B, PSMG4, YES1, TMBIM6, TCEA3, CDK2AP1, NIPBL, RIOK3, IGF2, PELI2, CCDC59, HAUS4, RASSF2, WDR18, SPINT1, APOD, ITSN2, BACE2, MYC, LIPG, PCBP2, ADAMTS9, HLA-DMA, ACD, ARPC4, DCK, PTPRO, KLHL5, GOLGA8A, SLC25A29, MTMR11, GHDC, TMEM91, EXOC4, CAPN2, CRIP2, HEY1, SNX3, ZNF195, MLF1, HCLS1, ANTXR1, SAT1, SAP30BP, RNASET2, ANAPC13, ATP2A2, SIRT1, CDC42EP5, GSK3B, BCAS1, CDHR5, LPP, RAB11B, LGALS3BP, ST3GAL5, CFL2, GJB1, CASP4, IL1R2, RAPGEF3, ERP27, ANKRD12, SFMBT2, ENSA, EHD3, NRM, VNN2, DEDD2, IL1R1, ITIH2, COMTD1, CYCS, CHCHD4, SLC12A8, CLK3, BGN, KLHL32, MICALL2, SMARCB1, DEGS1, BAZ2B, ZNF248, ARHGEF15, FOLR2, RNASE4, VEGFC, HLA-DRB1, SLC44A3, FAM131A, RAB34, GPX1, HIP1R, SHB, ID1, CBX5, SACK1B, TAX1BP3, COL5A2, KIAA1217, JAM3, TMSB4X, PRCP, CD44, DIAPH1, CBLB, SP100, SERINC1, CARD8, BPGM, POLR2A, KDM2A, FBXL14, PTMS, SAMD4A, HEPACAM2, SHISA2, HSD17B8, CYFIP2, GMPS, MRPS23, RBM3, BEST3, HBP1, TSC22D4, SCNN1A, FLG2, PHLPP1, SND1, TRA2A, PRPF39, XBP1, PPP2CA, WWTR1, PUS3, VOPP1, STAB1, DUSP23, SCRN2, TMEM222, ARPC3, TSPAN4, CPZ, MUC1, ACTR1A, PCNP, SSTR1, SLC2A3, TIPARP, ACADVL, DGKA, IGFBP4, HNRNPH3, BICRA, HES1, PTAFR, STARD13, F8, NDEL1, SPTAN1, HERC1, IGFBP7, CXCR4, BCL6B, LEFTY1, HSPG2, CD200, TSPAN8, LEKR1, TBC1D23, FIS1, CMTM6, HOXA5, SELP, BUB3, SYS1, PPP1R14C, OSBPL2, TRAM1, WARS2, DIS3L, MYADM, TIFA, RASAL1, MAFF, CREB3L1, CTHRC1, EEF2, MTPAP, NCOA7, KRT20, SCAMP2, ITGB3, RNH1, LGALS4, SLC2A1, PMP22, ENO2, SECISBP2, EXOSC2, DTL, IFIT2, KATNAL2, CDK17, HHEX, SPART, LRRFIP2, HLA-DRB5, NFE2L2, ACSS2, POGLUT1, IVNS1ABP, FLOT1, LAP3, CDC42EP2, SLC38A2, CREB5, GIMAP5, ZZZ3, PICALM, TOM1L1, CORO1B, HLA-DQB1, RASA4, SDC1, PALMD, SPTLC3, ANXA2, NKX2-3, GGA1, RRS1, CLTC, HCCS, MET, CDH5, MUC13, SMG7, ANKRD42, NAA10, PHETA1, P4HB, WFDC2, PARP9, RAB5B, NRP2, TSG101, ENTPD1, SPRED2, ILF2, CSRNP1, RASL11A, LAMA3, PHYHIP, IL33, JUP, SRSF1, CA6, FADS1, MXD1, PECAM1, TXNDC12, USO1, TSPAN9, CDC42EP3, PARD6B, ZFAND2B, IQCN, TMEM204, MRPL37, EEF1G, PDZD8, LAPTM5, SHROOM3, UBE2F, SLC39A13, HNRNPA2B1, PARD3B, TOB1, POU2F3, NR3C1, DYSF, GIMAP7, SLC46A1, SON, RRBP1, PYCR3, FABP5, POLR3H, PAF1, APOL1, TNFRSF4, MORC2, ADAP1, NBR1, ARL2, SSNA1, HADHA, RNF24, ACLY, ANXA1, CYFIP1, CCDC85B, TINAGL1, AMD1, QKI, PLD1, KCTD20, TUBA4A, CSRNP2, MYL5, GPRC5C, MFAP3, CD2BP2, RAPGEF5, LMF2, CDC37, ALG1, RTN4, IFITM3, SCNM1, CALHM2, NTAN1, HSPA8, MLPH, PKP4, PDLIM3, KIAA1328, COL18A1, LCP1, HDLBP, CDCA7L, ORC4, GNGT1, FIBP, MMRN2, DDHD1, TOMM40, UBE2D3, ELF2, DCAF12, RNF167, CFI, RCAN1, SBDS, RGS3, MCM7, EIF2S2, CPNE5, CYB5R3, SERTAD4, ELOVL5, RBBP5, VDAC2, RCAN2, POLR1D, DHRS3, BCAM, HSP90AA1, ADIPOR2, S100A3, SIPA1L3, MCTP1, KLHL2, GPRC5B, POT1, UMPS, RXYLT1, SRGAP2, LIPA, WLS, MORF4L2, GMFG, FKBP9, CNN3, DNAJC17, GAD1, SNAI1, LSM12, CKB, VAMP1, TROAP, INSIG2, IFI27L2, IL2RA, SNRK, FBP1, MED31, STAG3, LIN28B, EIF4A2, RAMP2, PEX19, ATG7, EPB41L5, IL15, RPS6, GPX3, ZSWIM6, LPCAT3, GRIPAP1, TFDP1, YIPF5, HLA-E, CMTM7, PDLIM4, RHOG, HDHD2, POMZP3, SLC10A6, MAPK1IP1L, CREM, ARMCX4, SERPINH1, RBP5, SLU7, HLA-DPB1, MRGPRF, RAB6B, CCDC80, ABHD11, CNDP2, UPP1, HYAL2, LMO2, MYL12A, CFB, CSE1L, ITGA1, KCTD10, HNRNPH1, ISYNA1, VPS26A, CDH1, CHMP2A, ARHGEF2, YWHAH, STAT3, EFNA1, SHANK3, LIMS1, HMGN4, MT2A, HPCAL1, PLAT, MAGEH1, SORBS2, RPUSD2, NUF2, SLC17A7, ZNF655, ZFR, BBC3, P2RY2, MOGAT2, GALNT9, DPYSL2, CLIC1, EMID1, CCN1, CDHR2, SEC14L1, ETFB, TPRKB, WDR83, GTF2A2, NDUFV2, MSRB3, ITGB3BP, PDLIM1, UBE2N, ASAP1, FBXO15, AIFM3, ANO2, CD40, MLX, FILIP1, TSPAN18, PSMA6, IPO11, CTNNA1, GORAB, NOLC1, KLHL6, COX8A, CAPN1, STK40, ZYX, KIF22, STC2, NXT1, UBA1, PROCR, GGCT, ZER1, CEMIP2, A1CF, ITGB1, MGAT1, G3BP1, TFRC, YPEL5, CDC50B, GASK1B, CRIM1, SCCPDH, NME1, SHMT2, NR4A2, OBI1, CTNNB1, KLK1, PRKCH, OAS1, TENT5A, TCEAL8, DDX47, APP, SPRYD3, PSMA4, ATP2B4, RDX, SLC43A3, XRCC4, DTNA, REP15, PLK2, ELK3, SNAPC5, LMNA, RIPK1, GPX2, SNX1, ATP5MC3, NMD3, NHSL3, FOXJ2, TM7SF3, LLGL2, ZBED4, PCK1, ZFP36, SPDEF, PMAIP1, LAMA5, PDE4D, RASGRP3, RAB7A, ZBTB10, IRF1, DAB2, UBB, ATL3, LZTS1, ATP1B3, BECN1, SUV39H2, ARFGAP2, MAX, ZNF705D, PPP1R15A, ZNF385D, HABP2, PTGIS, DNM3, EZR, EMCN, NOD1, RBP4, DPCD, COMMD7, HELLS, MGLL, GLA, PPARG, ADARB1, MAFK, LRRC70, MVP, THBD, FKBP11, POU2AF1, RPL38, ZMIZ1, MAOA, ENO3, CCND2, PIMREG, E2F6, COPS7A, CAMKK2, TSPAN7, CNOT1, AGPAT2, MT1G, PLS3, UTRN, POSTN, UAP1, DUSP14, RND1, CFLAR, KIAA2013, GOLIM4, PSMD13, ELK4, EIF3L, DNAL4, NDFIP1, H1-2, HERPUD1, CIB1, YWHAZ, IRF6, LHFPL2, ZNF410, SRSF5, SKAP1, ISLR, PDK2, RBMS1, DST, CCT7, STAT2, SEMA6B, SNRPN, TGFBR3, MORN2, EED, ISG15, NSUN6, NBPF1, EFEMP2, MYO1E, PNRC1, MT1X, IER2, RCC2, EFNB3, TNFAIP1, CDR2L, MGP, VWA1, SYNPO, TPPP3, VWF, DDX5, PHLDA2, WTAP, ETS2, MAML3, LASP1, CDK5RAP3, CENPL, ST8SIA4, GGT6, GOLT1A, SOCS3, XPNPEP1, FFAR2, NPC2, PEA15, PPIB, TRIB1, CHD9, ECSCR, PODXL, OSBPL1A, DACH1, RAB6A, NAPA, RNF13, CD74, ZNF521, NR1I3, PSME2, BST2, SELE, CYB5B, MAP3K8, ANXA11, TMEM47, PXDN, TLE2, EPCAM, METAP1D, SERTAD1, IL6, TUBA1A, MSH5, SPEF2, MST1, MYH14, WDR26, B9D1, DCUN1D5, RPL34, TPP2, CPSF6, ADM, CD8A, CLEC2B, NFKB1, NOS3, DCHS1, BMPR2, ANO7, AKAP1, TIAM2, CAV2, PPARD, SYNRG, PHLDB2, TNFRSF21, ISY1, BRD2, DUSP2, LOXL2, LMCD1, DNAH1, RBP7, CCR7, BTG1, LRRC41, KDR, RRP9, PRAF2, GLO1, ACER3, TGM2, TSPAN14, HSDL2, CHD7, POLR3E, PELO, SMAD1, AVPI1, MAP4, VCAM1, RPGR, PFKFB3, ATF7, BCAR1, CHD2, CEACAM5, CYP3A5, TMEM69, IP6K2, CUEDC2, SBF2, CD36, ETV4, DDX17, ADAM15, HIF1A, PLD5, PRELP, LPXN, SPHK1, IFT25, ZNF215, S100A14, EDN1, RUVBL2, TTC39A, CAVIN3, CD34, TUBB6, ZNF333, NUDCD1, VRK2, BMP7, EIF3K, DYNC1I2, FNDC3B, FLYWCH2, GABARAPL1, TUBA1C, TOX, PCTP, TOB2, CCNL1, LDHA, UACA, MEIS2, FAM167B, RCOR3, PTMA, ANP32E, MAP7, PACSIN2, SPARCL1, COPS7B, ARMCX1, CAT, ATF4, FOXP1, CEACAM6, TUBB2A, PAPLN, ACTN1, A4GALT, IARS1, TJP1, RNF4, ACSL1, MAL2, MPV17, YME1L1, SPTBN1, USP46, MNT, VPS41, CRX, SPA17, NDUFV1, MOCS2, SH3BP5, PLK3, LIMCH1, PDK1, BRD4, POLDIP2, PIBF1, CYYR1, CSGALNACT1, YIPF1, STARD9, FAHD2A, EAPP, MTFMT, CLEC14A, PRSS23, GTPBP10, CFH, ARHGAP29, DOCK6, KLF7, HSPA1B, P2RY6, SP110, INPP5F, CTSS, PEX13, NPM1, ITM2A, P4HA1, NFKBIZ, PKNOX2, PPP1R2, TOR1AIP2, TGFB1I1, MACF1, CCDC3, RASGRF2, HUWE1, SLC26A3, PIM3, JDP2, RABGEF1, DNAJB14, IFNGR1, SNF8, UBXN4, MRPL2, ADAM32, PSMB7, PTPRB, STAT6, CLDN7, TP73, SPPL2B, CALCRL, ITGA6, ARRDC3, PPP2R2A, ACTR6, TLL1, SPPL3, GNPNAT1, WSB1, SRCIN1, CYB5R1, PPP1CB, RFXAP, SH2D3C, SPIN1, PTPN21, ASNSD1, HBEGF, DDIT4, BTG2, ZNF367, UGP2, TCF4, SERP1, TMPRSS3, VAT1, UBC, ATF6B, CAPZB, ARHGAP28, YIF1B, SOCS1, TNF, MANF, ZNF219, PSME3IP1, PSAT1, JPH1, SOX17, DOCK4, DAD1, JUNB, TAL1, DPEP2, TTLL6, CLDN11, PNKD, ELMO1, NOTCH4, ARRB1, CCDC28B, MRPL33, SNX5, SEC11C, SOCS2, CYP2J2, TMPRSS2, ASS1, MESD, VASH1, POLD4, BHLHE40, MYBL2, CCL14, SPSB3, ACTA2, TXNDC5, UNC5C, IFT80, NOP58, ZNF467, ISCU, BCLAF1, UBD, DOK2, CAP1, MAD2L2, FADD, AFF3, PLAU, IL24, ST14, EYA3, ICA1, FN1, EBF1, PRMT1, CDX2, GNB1, GBA1, CD109, PRR15L, JUN, WDFY4, NFATC1, EIF3D, INSIG1, PREPL, TMEM33, INTS12, PPP1R15B, IRF7, SOX18, CSRP2, SF3B2, LITAF, TMEM9, RNF139, MACC1, CLIC4, RCBTB2, RSL24D1, MCAM, ASGR1, HIPK3, PCMTD1, ZNF207, SIK3, NXF1, GABRE, MTHFD1, STT3A, IL17RC, OAT, NAMPT, GNB4, TMEM218, CARHSP1, CSNK1D, FGF23, DUSP1, NHERF2, MALL, HSF5, MLLT10, IMP3, PAM, TGFBR2, KLF5, ETHE1, ATP5F1D, GPRIN2, H3C11, EPAS1, HAS2, GPR4, MAP7D1, PSME3, CAB39L, KAT2A, XRCC5, MYLK3, VPS29, VAMP3, ENG, ICAM1, IPMK, NRP1, HSPA1A, FGD5, HSPA12B, STK17B, CLDN2, TAP1, LHFPL6, WARS1, XIAP, ERAP2, GFAP, FERMT2, TBP, PDE9A, CHST11, FBXO32, CHKA, SDHAF2, ARGLU1, FBXO3, OLFM1, BDH1, THSD7A, VASP, RNF138, TBC1D1, CTSB, AKAP13, MYL6, RGS2, LRRTM4, RSPRY1, FBXO48, FABP4, CREB3L2, USF1, PLA2G4A, MCAT, TNFRSF6B, CLDN3, RNF2, DTYMK, HSPH1, UBE2E2, TSPAN15, HSPA14, CRIP1, DTX2, HEG1, NUAK1, PITPNC1, APBB2, REEP3, BLOC1S2, GDF9, MEX3C, DPYSL3, SYTL1, TMPRSS4, FBXL7, ECE1, EGR1, TEAD4, NDUFS3, EMP2, CREBL2, IL13RA1, PAK1IP1, SENP6, KCTD12, SLC30A9, PTPRM, FAM174A, LIAS, PPP2R2B, SWAP70, MXRA7, NINJ1, CDC27, MYO7B, TTLL7, CREB3, MSN, SLC20A1, TBCC, FOS, ATP9A, MEOX1, NENF, PREX2, PPFIBP1, LRRC8C, SUSD4, PRKAR1A, PPIH, HNRNPA1, TGIF2, GCNT3, LCOR, TINAG, NPNT, STARD3NL, HYCC1, LIFR, PTGDR, LGALS1, ZXDA, MAD2L1BP, SOX7, KRT18, PPIC, ZG16, RHOH, FOSL1, SLC5A1, SLC25A14, PRPSAP2, IL23R, SRPK2, DPYD, PRPF6, RNFT1, TRA2B, KIF4A, PCGF2, RALGAPA1, SH3BGRL3, CHMP2B, RGS16, MRPL17, UTP23, CLTA, ZFP36L2, FYRD1, OS9, MYO1B, FANCI, RAD21, ARHGEF16, G3BP2, LEO1, TNRC6B, GLCE, SRSF3, ADAMTS2, KBTBD2, DENND2A, TNIP3, FNDC4, AP2M1, RHOQ, SRGN, GADD45B, SH3TC1, CD276, UBE2C, AP1S2, ENPP2, ANGPTL2, DNAJA1, EMP1, NFATC2IP, AKT3, ZCCHC2, UGDH, TIRAP, PDLIM7, CEP170, SIK1, SSH1, ODC1, PDGFB, KPNA2, HTRA1, TCEA2, AFF1, ACE2, NR4A1, MYOM1, ZBTB8B, KDM6A, SAP130, PROS1, IDH3A, ARHGDIB, CLNS1A, LXN, TMUB2, FOSB, ESM1, LEF1, TCEAL4, CNRIP1, AMOTL1, MTA3, CELF1, GIMAP8, BAG3, ARHGEF3, STRN, ADCY4, TRIM2, PHGR1, VDAC1, EVPL, PAN3, ZNF875, MRTFB, LDB2, GDF15, SASH1, TBX20, POGLUT3, PITX2, AGRN, GRAMD1B, JMJD1C, ZBTB37, PRR3, CHSY1, SLC67A1, BRIP1, ACTG1, RNF41, LCP2, TNFAIP2, SPATS2L, MID2, DOLK, UBL7, THNSL1, CD93, NOP53, BCAS2, FRMD4B, CREB1, FAM111B, IGSF8, CCDC124, LAYN, EGR3, SDCBP2, PRRG1, GPR160, TAPBPL, PCDH17, PRSS12, TTC39B, SGSM3, NAA38, PTP4A3, EPM2A, CBFA2T2, CLDN12, PRKCD, CANX, MLEC, PDLIM5, BCL10, CD82, FAM13C, ESAM, CYP2C9, CPXM2, RHOB, EIF6, TUFT1, RBM47, SLC44A2, TIMM17A, ZNF76, CHODL, MAPKAPK3, CDH13, ADAM28, GALNT3, FYN, ERN2, OVOL1, DPY19L3, ZNF780A, COL4A2, PXN, ID2, INF2, SCAMP1, GLRX3, PKIB, KIF18B, CAVIN2, BIN3, NHERF1, FOXD4L5, DUSP10, ROBO4, LRRC37A3, CD59, COMMD1, LOXL1, TP53I11, NEDD9, HSPA5, OAZ2, MATR3, CRK, SEMA6A, STARD10, DNAJA2, NUCB1, CNP, CIRBP, FLT1, SNX7, CAPN8, HSPB8, EDN3, RGS1, AZIN1, TGIF1, IFNGR2, GBP1, FAU, CLCN3, NET1, TCF7L2, GNG11, NEURL1B, GJA5, ID3, TK1, LAMA4, LMO7, FBN1, EGFLAM, IGF2R, OTUB2, LIMA1, SPOP, FCN3, SEC63, SLC39A8, MOAP1, EIF4E, CRB3, ATOH1, CD24, MKS1, PALM2AKAP2, CEACAM1, LAMB2, CLK1, NCKAP1, NID2, PDE2A, CLEC3B, ING3, GTF2B, KIF5B, JAZF1, NCKAP5, MRPL44, SH3BGRL, ACSL5, USP48, LRRC57, DGCR6, TMEM176B, LDLR, RNASE1, ATP1B4, CCPG1, DLST, LRRFIP1, ZFAND6, KIAA1958, PLAUR, PRC1, FOXN3, FAP, ATP6V1G1, ZNF267, HSP90AB1, MIA3, ITIH5, PTPRE, RAMP3, AK4, CRYGS, FHL2, ZFAND5, POP5, OGFR, EPS8L2, VIM, EIF4G2, ZDHHC24, PIGR, GYPC, URM1, GRB7, SPATA2L, MTMR2, HAPLN3, TMEM170A, APPL2, SEC31A, GNB5, AQP1, GATA1, MECOM, MYCT1, QPCT, ELF3, SLC7A1, CASQ2, ERBB3, SEL1L3, RND3, ZNF821, NES, JAG2, TGFB1, HNRNPU, TRNT1, SPRY1, RBPMS, RAB11A, HIVEP3, ETF1, DNTTIP1, NFIB, ALAS1, MEF2A, ARID5B, RFTN2, GJA1, TFPI, TSC22D3, LPAR6, ERRFI1, WASL, SERPINA1, PLIN2, PRR5L, MBNL2, SFI1, STOM, ANGPT2, PRND, TACSTD2, APOL2, CSF3, CYLD, PIH1D1, LMO3, CATSPERB, ZNF275, REG4, CLEC1A, TMED2, FOXQ1, MNAT1, B2M, BDH2, RBM7, GNAS, ZNF143, AP2S1, RHBDD1, AKAP9, JAK1, TBL2, NAV1, OCRL, ATF3, NOSTRIN, IFRD1, CYTH1, ARHGAP18, TNPO1, AFAP1L1, USP36, TRAF3IP2, TACC1, ATP5PD, STARD7, MCL1, NDST1, RPS16, ABL2, ELAPOR1, HPRT1, ASF1A, GJA4, MYL9, ATP2B1, RBM39, XKR9, IL17F, ASAP2, EGFL7, SHISA4, LYG2, SNCG, SURF4, CA9, CX3CL1, GABARAPL2, LMAN2, PRRC1, RRAGA, TTLL3, SIPA1L2, ACVRL1, FBXO7, OPN3, MTCH1, SYF2, CYP4F11, LDLRAD3, MRFAP1, IER3, ZC3H11A, DDX3X, AHNAK, SKIL, CHMP5, TSC22D1, FKBP1A, AHCY, TM9SF2, CHST12, SNRPE, GBP3, DUSP5, SCHIP1, SSH2, RAB27B, RHOC, ITPR1, GTF2H1, TPD52L1, STING1, EPS8, TRAF7, BBX, ECHDC1, SCFD1, E2F1, MAGED2, SVIL, KAT2B, PLEKHO2, TGM1, LAMC1, HSPB1, MGAT4C, OGA, DOCK9, SYN3, RBCK1, SLC25A25, NDRG1, IFITM2, CYP2W1, KATNAL1, DEDD, CUTA, KDM2B, POLR1E, ZMAT2, HMGB2, PTPRK, CLCA1, ARHGEF7, CMBL, EIF1, MPI, PER3, MMRN1, TNFSF10, GNAI2, PLXND1, COX10, ANXA10, ONECUT2, TPT1, RPL27A, CAPN5, CCN2, SDF2, HOOK2, DNAJA4, KDELR3, CXCL12, CDS1, EFCAB10, KLF6, ANAPC10, AGR2, PAFAH1B2, RASAL3, EWSR1, MKKS, AHR, PJA1, PDS5B, TMEM109, RCN1, LTC4S, XAF1, EPS8L3, ZNF565, BEX4, RAB25, GGNBP2, ARPC1B, WRNIP1, GOLGB1, CCDC88B, NUFIP2, SEC24D, ANK2, TM4SF1, GCNT4, VIL1, FARP2, WSCD1, ETS1, PANK1, P2RY14, HOXB5, AMPD2, FRYL, PDGFD, DNMT1, CSRP1, CALU, ABCB1, DENND11, RAB11FIP1, CDC40, MTUS1, YWHAQ, IGFBP3, BICD2, TLN1, TM2D2, RBM4B, LRG1, SEPHS2, AGTRAP, H1-0, PPP1R16B, DLC1, PTGES3, LY6G6D, ZNF18, TM4SF18, GPBP1, MYO6, ARL5B, HNF4A, SPRY4, FOXP4, CCNH, COPS3, CLIC2, ARL6IP5, NPDC1, SLC35D3, HDAC9, PLS1, TJAP1, PLOD3, STAT1, GNAQ, ARL4D, RIN2, GCNT1, MBNL1, ZNF585A, CD55, PRKACB, SAP30L, SAMHD1, NID1, OIP5, ITPR3, TMEM88, MANBAL, ACAA2, ME2, CBX3, FAM149A, HMGCS2, HLA-A
Column: Table6.xlsx-CMS4-Unnamed_0
Caption: Click here for additional data file

Genes (1378): ZNF703, CYP4F12, KRT18, RTEL1, MAGI3, SSH2, GPRC5C, DEDD2, TUBA4A, USP3, SYN3, SORBS2, ETF1, PEX11G, NCOR1, FGF23, NARF, E2F3, UGDH, ZNF165, SMG7, TXNL1, SYMPK, CCNH, LPP, ZNF253, TNFRSF8, DST, ESRP1, UBAP2L, ZNF207, MCC, ZC3H12A, GLG1, MCM3, TMED2, BLOC1S3, TBC1D14, CATSPER2, P2RY14, GUCA2B, ENC1, HPSE, NPAS2, SGCA, RHOB, RGMA, CAMK4, ANGPTL2, ARHGDIB, CCNJL, PEX2, TMEM170A, QRICH1, TNFAIP1, GDF15, GBP2, ANKRD9, PDE4D, VAV3, NOS2, KCNIP3, PNRC2, CDT1, PEDS1-UBE2V1, NHERF1, SPTBN1, EGR3, COTL1, LGALS9B, BEST3, PRND, CNOT2, KDM1B, E2F8, CBFA2T2, BTG1, EEIG1, GABBR1, ID3, AK4, HDLBP, NUB1, SLC20A1, ABCG1, CRYGS, PRPSAP1, INSIG2, CYP4F11, ALDH6A1, TBK1, RNF10, RBM23, CLDN12, LRG1, CSNK1G2, LPCAT1, MNT, ARHGEF16, IRS2, FOXN3, RBPJ, COLQ, CHD7, ALG10, RABAC1, IRF1, ARPC1B, REEP5, HGS, CDHR5, WDR75, AEN, MYO7B, ANKRD13A, KDELR3, GADD45B, GSDMB, CAPZA2, PHF11, VPS37C, SPSB2, INF2, ADAMTSL3, GRIN3A, EBPL, IVNS1ABP, DDX17, GALK2, PROX1, RBM39, TAF1, ZNF502, PCSK5, XTBD1, PELI1, ZZZ3, LY86, UBR4, LMTK1, HLF, KCTD20, EPS8L3, DDIT4, NEDD9, SEMA4A, PIK3C2B, RDH13, NEUROD2, NFKB2, HLA-A, DICER1, SLC7A14, ANTXR2, CLDN11, ULBP1, ATP8B1, PSMB5, GNAI2, CREB3L1, KIAA1217, SEC31A, SKIC8, HNRNPH1, CDC25C, SBF1, EIF5, ZNF511, NDUFS2, NDUFV1, ATRX, CCND3, FPGS, INPP1, CHD9, TTC3, DRG1, SPSB3, GOLGA4, SYTL2, GRIPAP1, ERCC1, ITGA7, MED18, IRF7, NAP1L4, FBXO43, GSN, TBP, ARHGEF40, CAMP, LAMB3, KPNA2, FGD5, TUBB2A, HSF1, ELF5, SPINK4, NDUFB6, CCDC85C, PITPNB, BAG3, ATF2, ALDOA, RAD50, ADNP, VASP, MTDH, BRD4, CYB5R4, RNF149, CALCOCO2, SPIRE2, GATA1, KLHL28, RACGAP1, CDC45, TRABD, NAMPT, RAB7A, ODC1, PILRB, HSPA1B, HMBS, NOP58, ARHGEF5, SPTBN5, DPM1, TC2N, ZNF829, NSUN5, SLC38A2, ONECUT2, EDN1, TXNIP, TTC39B, VDR, TPM1, MAFK, SF3B4, COX6A1, ATP1B3, RNF4, UBE4A, PSMB3, IFNGR1, GBP1, CD69, COMMD5, POLR2G, ADAM32, JUN, CCNL2, TPPP3, EFNA1, HIC2, RUVBL1, OSBPL1A, PFKFB4, SPRY1, BBX, CRB3, ARFRP1, OPTN, COCH, HAUS4, IDH3A, WDR73, BDH1, MRPL30, TBXAS1, CAPZB, ABHD4, HDHD3, RNF26, CAPN2, CLN3, CDC37, SFPQ, CTDP1, AGPAT2, ELL2, CD151, TAF7, ARL5B, FHL1, CREB1, ANXA13, ENO1, UBQLN1, LDLR, CALR, PEDS1, PIAS4, COMTD1, MXD1, ATF6, VEGFA, SQSTM1, UNC5CL, AVPI1, EGR1, SERPINH1, OGA, FOSL1, CNIH4, P4HB, MEOX2, CNKSR1, RCL1, ABHD13, PPIF, ROCK2, CREBL2, TIMM9, NPHP3, ACVR2A, FHIP1A, TMEM91, CSRNP2, TBCB, JUNB, SLC25A25, DERL1, HSPB1, SPP1, TCEAL8, TMEM187, NFAT5, BUB3, PDK2, GPR160, ICMT, KIF5B, CRLS1, NOP53, SMARCB1, LYRM1, RPL23, ARB2A, GOLGA7, LOX, GPBP1, COG5, SYS1, G6PC3, DPH2, ALDH2, SNX5, HES1, ACE, CDX1, ARHGAP26, IMMP2L, KDM5B, CCDC57, IFI30, MYCBP2, KLHL25, SPDEF, CHKA, EFTUD2, CAT, ZNF706, DERL2, NDRG1, ALAS1, HOOK2, SERTAD3, RGS1, CDX2, NFE2L2, MID2, OGDH, ACOX1, ZFP36L1, EEF2, OAT, MUC13, PTPRK, ZSWIM5, EIF4ENIF1, RAB6A, SDR42E1, PPP2R5C, BRF2, P2RY6, SYT1, BAIAP2, HLA-E, BLNK, PER2, CEACAM6, EHD1, SMU1, GRB2, RPS16, CDC42BPG, RFC3, NAA10, SH2D3C, DNAJC10, NIPBL, PLSCR1, TSPAN15, LY6G6D, LGR5, TRIM52, FOXF1, YWHAQ, MRPL35, CDC42EP2, ABCF2, CDHR3, NUDCD3, UBC, NPNT, STXBP5, F11R, TLK1, RPL7L1, CLDN7, RASSF7, MICALL2, ETFB, ZNF267, MAP1B, TMEM68, PHLDA1, TMPRSS4, RIOK3, LIAS, BLOC1S2, SLC1A5, BRD2, CAP1, SPTLC3, KIF4A, MYL12A, NR4A2, SHB, SLC67A1, CIZ1, CEACAM1, SAP130, TIAM2, SLAIN2, FXYD3, PPP1R15B, RSBN1L, HBP1, RNF139, MPHOSPH9, CASP2, CHD2, NINJ1, ARFIP2, TPM3, SYBU, MRPS2, CIMAP1C, PLK2, TMED3, LAMA3, TBCC, ST14, SPINT1, GUCY1A2, LNX1, CSRNP3, TBL1XR1, ARID4B, PRRX1, FKBP10, QSOX1, SERP1, PMVK, DDX42, SRSF3, POLR2J2, FBXO16, SLC25A46, LSM1, FRMD3, RAB11B, RNF145, FEN1, PLD1, TLE4, GTF2A2, PTMA, FLNB, WDR44, EZR, PRRC1, RALY, RASEF, ASS1, PARVG, ZFP36L2, FBLIM1, DNAL4, STX11, CA4, INTU, CMKLR1, TSPAN1, SAT1, HSPA5, SLC5A1, SPECC1, NFKBIZ, GCH1, TRA2A, USP2, SERINC1, KPNA4, SRSF5, SCAMP1, RASD1, CKB, KLF10, MAFF, ENTPD6, ARID2, RC3H1, DYNLL1, KCNH2, HSPA8, DHPS, ROPN1B, APCDD1, FBXO32, PSMD3, PHKG2, TGFB1, OPRD1, CDKN1A, KCTD15, NOP16, CENPL, ZFAND2B, STARD9, TPP1, SATB2, SPAG7, CRTC1, GINS2, PRICKLE2, TENT5A, BCL2L1, OVOL1, PCK1, LRP10, POLR2J, GPKOW, AXIN2, PCGF5, KLF8, NFATC1, PRDM5, COMMD9, SF1, B4GALT6, FAM3D, HNRNPF, CLN5, PHLDA2, KLHL22, CA5B, AK2, UTP14A, NUP93, NOLC1, ZNF704, TRPC4, NCLN, PHGR1, CSRP1, ASB3, TMF1, CREB5, HCFC1, HEPACAM2, CYB5B, GJB3, MYL6, SLC15A3, RABEPK, IL13RA1, LMF2, HNF4G, ANKRD12, STX3, NR4A1, KLF5, GMPS, SKIL, RMI1, DDR1, DCUN1D5, IDH2, H2AC17, CD82, GSTA1, GABPA, PARD6A, MAP7, CCPG1, MRPL4, SBDS, PLXNB2, ATP6V0C, PAF1, CYB5R1, SLC44A4, TMEM51, ANO7, MYL12B, NELFE, CKS2, BPNT2, NDEL1, MAZ, REV1, SLC2A1, WWC3, ASF1A, CCNYL1, SCFD1, LSM2, ANK2, LPCAT3, TMCC2, ZKSCAN1, RSU1, AKAP9, ELF3, GAK, HUS1, RND3, MED27, MACC1, ZNF638, PRDM1, CCNG1, RHOG, NFKBIA, SH3KBP1, CSNK1A1, RFX2, GUCA2A, FKBP9, CIRBP, POC1B, POLG, CEACAM7, LRRC26, TOX, SLC33A1, GATAD2B, CD59, ALDH18A1, SLC3A2, ETNK1, TMEM205, AMD1, ANKRD37, LMO7, HOXB6, MYO1E, WAC, E2F1, PELI2, DALRD3, IGFBP4, SLC12A8, SLC25A22, SSNA1, TFE3, MCFD2, TCF4, SPI1, OLA1, GRN, BECN1, PYCR3, MANBAL, SESTD1, ITGA6, POLR2A, CBR1, EIF1, ALS2, DOP1B, NOSTRIN, HOXA3, HERC2, PSAP, CCNL1, SORL1, KRT20, APLP1, PNRC1, NT5DC2, VRK3, G0S2, RAB5A, CTSB, ST6GALNAC1, EMP2, CEP70, NDUFAF3, CBFA2T3, PRSS23, ATF3, UBB, REP15, BIN3, UNC93B1, CAPRIN1, ECPAS, RNF150, PDCD1, RAB18, DMD, SRF, NIF3L1, CD2BP2, DNAJC22, MBD5, HEG1, TSC22D1, SPOCK2, LMNB1, TRA2B, TLE2, DHRS3, FZD1, ZNF655, RIPK1, LRRC57, CDC42EP4, ARL4A, UBE2K, ASB4, ITM2C, PPP2R5D, ORC4, KDM3A, MON2, RPS6KA4, GZMM, BCL10, GIPC1, ABCA5, RAD17, MAP3K11, RAD51, MDC1, DENND3, DFFA, ANXA11, ZNF311, CPSF6, TNFRSF10B, TUBA1C, ATP1A1, OS9, ICAM2, LUZP1, TUBGCP4, IFT38, MAL2, TMEM140, JMJD6, RAB3GAP1, PPP2R2A, CAST, FYN, AUH, RAPGEF4, CRY2, P4HTM, LASP1, PPP1R13B, MPZL1, KLF9, NUFIP2, SIRT1, SERPINB8, TCF12, KDM4C, HLA-B, CLDND1, FUBP1, ATOH1, CDK1, ZNFX1, UTP23, FADS1, GRID2, TDRD7, RNF128, PMS2, POLA2, MCL1, MYO6, KIAA1671, FXYD5, CEBPG, NUDC, FOSB, ZG16, QPCT, DNAJA4, WSB1, MT2A, CSTF1, SCRG1, SPAG9, DDX3X, PCBP2, CDK10, PGAP2, ATP10B, RPRD1B, JPT1, DAB2, CD55, ABHD11, CYP3A5, FOSL2, TPRA1, SLC14A1, PLS1, DIAPH1, MAT2A, PRPF39, MLX, NAPA, ITSN2, HPRT1, SOX6, PFDN6, PEX13, CXCR4, VTN, PLEKHA6, ECE1, CDHR2, PPP1R1C, PAG1, COPS7A, PAK1IP1, P2RX1, RPS20, TFAP2A, HLA-C, CXCL2, MET, LMNA, KLK1, TGDS, PLEKHF2, UBAP1, DPP10, G3BP2, MAD2L2, ZNF574, PLIN3, SPTAN1, SIRT6, TAP1, TNFRSF1A, SDAD1, RIPOR1, UBE2L6, PAFAH1B3, EIF5AL1, TSPAN31, CDH17, EGLN2, TFF3, NUP210, H2BC12, ACSL5, NEDD4, ANKRD29, PLA2G12A, SRSF2, PDCD6IP, ZNF518A, MTUS1, ASAH1, TIPARP, GIGYF2, CREB3, NCAPG, SCNN1A, HPCAL1, TRAPPC3, PNP, PPP1R14D, GK, MED15, PLAC8, ACO2, TFDP1, TRNT1, CASP8AP2, TMEM39A, TGIF1, NR2C2AP, PPP1R15A, USP48, MOAP1, RTN4, IFT27, FBL, EIF4E, BAIAP2L1, SAP30BP, TATDN1, TTC39A, UTP15, GLB1, PCCA, MYC, ENSA, GRB7, RNF41, ABCC3, MYADM, ESYT1, CLK3, SELP, ITIH2, CEACAM5, ERRFI1, ZNF367, CLIC1, B3GNT6, NEU1, SPOP, EMP1, FTL, YPEL5, EIF2S1, ARF4, SNX33, BRD3, SLC44A3, SEL1L3, P2RX4, SEMA3B, ATF1, NFKB1, IFRD1, ZC4H2, STAU1, TOMM22, SYVN1, PMAIP1, TBX20, LPIN3, CGN, TMSB10, ARHGAP12, CASP3, HERPUD1, IER3, CDK5RAP2, FRYL, RPL13A, SLC25A4, PRMT1, HNRNPH2, SGTA, CLIC5, DUSP2, RCOR3, NFYC, TOB1, DDIT3, GDA, FERMT3, CAMKK2, HBEGF, PRR5L, FAM177A1, UAP1, HSP90AA1, PDK4, HAAO, STBD1, BBC3, TCF7L2, KIAA0040, CDK5RAP3, ECHDC2, GNGT1, JUP, SLC9A6, KLC2, EHBP1, GUK1, H3-3B, DDX5, KRT19, PLAUR, SYP, TSKU, BSG, ANXA10, IL32, PLD3, RUNX3, XBP1, NPEPL1, PPP4R1, DUSP6, GNL1, SNAP23, ADIPOR2, ADM, AKAP1, XPNPEP1, RBM47, LGALS4, CDC42EP5, PPARG, ZNF644, FSTL3, CSNK1D, H4C5, RBCK1, PPARGC1B, EPHA2, RPL28, BTF3L4, NASP, PDZD8, TJP1, NLRP6, CTNND1, BEST4, POT1, KRT8, FOXD4L5, WEE1, RAB5B, TIMM17A, GGA1, HINT2, EIF3D, CEMIP2, IFI27L2, OLFML2A, LEPROT, HNRNPU, OTUD4, ZNF195, SLC26A3, CREM, ATP2C2, ESRRG, IARS1, GGNBP2, CHMP2A, NEDD4L, ZNF16, VOPP1, ATF4, VCP, EPN1, SH3BGRL3, CD200R1, FAM167A, PARP3, GALNT9, NCOA7, ACIN1, MSL2, CCT2, ATM, MYOM1, RNF13, BCOR, SERTAD1, MRRF, CDK6, KEAP1, LEKR1, FABP1, VGLL4, ZNF280B, AKAP13, UBE2T, SCAP, LIPG, GCNT1, CLCA1, RABGEF1, BTBD10, CLSTN3, USH2A, KLF13, ELAPOR1, SGMS1, BAZ2B, PPP1R10, ZBED1, INTS6, OGFR, GPA33, CLDN3, ABCE1, ANXA7, FAM149A, SYF2, SLC4A1AP, IRF6, RBM27, ID2, LMAN1, TNFRSF21, MAF, ANP32E, MGLL, RAB11FIP1, ZNF692, SMAGP, VAMP2, TROAP, PLK3, JAK2, HIGD1A, DLL4, DGCR6, TTLL6, CDCA8, EIF4G2, USP1, KIF1B, SLC16A7, TSGA10, GOLGB1, ATP6V1C1, IGBP1, REPS1, ALG10B, COQ10B, PRRG4, RRM2, C2CD2L, NR5A2, FRS2, HSPA12A, RECQL5, NRG1, NDUFAF4, HIPK1, SLC40A1, RELB, SLC17A7, UBA5, ZRSR2, IER2, TOB2, LRATD1, ERN2, NOP56, SOX9, RPL37A, MYBL2, BMPR2, GJB4, MXRA8, ZWINT, UGP2, ATP1B1, CAVIN3, KLF6, BMPR1B, FBXO8, EIF4G1, ARHGAP22, NSMCE4A, NDUFA9, SERPINA1, RIC8A, PREPL, SORBS1, STAT1, TFRC, CDK2AP2, URM1, SGMS2, SPATS2L, FAM13A, MVP, GPRC5A, RNF34, SH3BGRL2, KBTBD6, KLF4, MCM4, METTL3, SLC25A33, RPA1, BHLHE40, LPXN, XAF1, ACADVL, KLHDC4, ARHGAP28, ZSWIM3, GZMA, ZFP36, HSP90AB1, ALDH1A1, DHX32, TRIB1, LYZ, CCDC150, KLHDC10, HOXA11, SP2, SGK3, TMPRSS2, CALB2, VDAC2, SLC12A6, HSPA1A, CCDC86, FBXO6, DUSP10, OPA3, NPFFR1, SDCBP2, RBM6, RORC, PDCD6, FHL2, NRN1, EIF4A2, LLGL2, SPPL3, DUSP14, TTYH1, DNAJA1, SLC39A4, UBE2D3, CLDN4, CHST15, FARSA, GTF2H1, VRK2, ZNF471, HSPH1, TES, CSRNP1, UNG, TACC1, POLD4, STAT6, CLMN, TSC22D3, CAPN5, XRN1, ANKHD1, MINK1, PAN2, SLC25A17, PRDX4, STRN, H2AC25, MIA2, LRRFIP2, WARS1, CTDNEP1, MATR3, MAX, FNDC1, ILF3, SLC41A1, STARD10, ACTG1, PTPN23, ABHD2, LAMB2, RRBP1, BNIP3L, CCDC136, REEP6, BMP4, MTHFR, HABP2, WDR45, PHF23, GTF2B, SPIN1, BCAS1, RGS2, EPS8L2, KCNAB2, DNAJB1, PSME2, MCM5, TCERG1, FEZF1, TRIM15, EHF, THBS1, CTNNB1, RGS18, TAPBP, TMEM50A, RAB14, THY1, RHOC, ADCK1, FUS, HAMP, CNIH3, MAP1LC3A, BMP6, ZFAND5, PRPSAP2, PCTP, GPRIN2, ACD, FABP5, RALGAPA2, TOR1AIP2, FOS, KATNAL2, ZFP41, ZDHHC12, CD247, IDS, ASL, HEY2, PEAK1, GCNT3, ZNF616, PLA2G4C, SH3TC1, LDHA, FBXO5, UBL3, ID1, WNK4, CR2, PIGR, DCAF12, ETV1, DUSP1, VRK1, SGSM3, LARS1, ELK4, TUFT1, KCNK1, BCLAF1, ELAVL1, AHR, NDUFC1, TLNRD1, SUPT5H, PNKD, MYH9, POU2AF1, CEBPB, POU2F3, ITPRID2, MRGPRF
Column: Table6.xlsx-NAT-Unnamed_0
Caption: Click here for additional data file

Paper: PMC8669944 (part 4 of 4)
